Paper: PMC5937834
Gene lists read by software from the paper's tables and supplementary files (Rummagene). Names were converted to human gene symbols, whatever the organism studied; row order is not kept.

Column: 12864_2018_4682_MOESM1_ESM.xlsx-Sheet1-Quantitative_PCR_primer_sequences_and_amplification_conditions_in_7_muscles_experiment; 12864_2018_4682_MOESM4_ESM.xlsx-Sheet1-P-Value_for_Genotype_Effect
Caption: Complimentary DNA (cDNA) synthesis for measuring RTL**1**  Quantitative PCR primer sequences and amplification conditions. (XLSX 13 kb)
Genes (26): BHLHE41, PDE7A, RTL1, MAPK6, CAST, AKR1C4, PDE4D, SLC22A3, CDO1, RSPRY1, PFKM, MYH4, KCNN3, TXNIP, IDH2, MYH2, FCGRT, DLK1, COQ10A, MYH7, PARK7, MYH1, HDAC9, COQ8A, LPL, APOD

Column: 12864_2018_4682_MOESM3_ESM.xlsx-Sheet1-Quantitative_analysis_of_gene_expression_in_7_muscles_log
Caption: least-square means for gene expression in all seven muscles was given in Additional file **3**  Quantitative analysis of gene expression in 7 muscles (log). (XLSX 16 kb)
Genes (27): FCGRT, MYH4, PFKM, PDE4D, COQ10A, APOD, MYH2, CAST, MAPK6, AKR1C4, PDE7A, MYH1, BHLHE41, KCNN3, DNTTIP1, MYH7, PARK7, DLK1, CDO1, IDH2, HDAC9, RSPRY1, RTL1, TXNIP, SLC22A3, COQ8A, LPL
